Paper: PMC6969644
Source: Rummagene, which extracts columns of genes from supplementary tables. Genes are given as human symbols even where the study used another organism, and not in the table's order.

Column: 7504521.f1.docx-0-Gene
Caption: Supplementary Figure 1: H&E staining (×200) was performed on liver tissue sections at 24 h after the administration of NS or different dosages of Con A (8, 15, and 25 mg/kg body weight). Supplementary Figure 2: serum levels of basal serotonin (without the administration of Con A or NS) in WT mice and in TPH1-/- mice with or without the supplement of 5-HTP. ∗P < 0.05 compared with WT mice; #P < 0.05 compared with TPH1-/- mice. Supplementary Table 1: upstream and downstream primers. Supplementary Table 2: antibodies used for WB analysis  Click here for additional data file
Genes (6): GAPDH, IL10, IL17A, IL2, IL4, IL6
